Source: Rummagene, which extracts columns of genes from supplementary tables. Genes are given as human symbols even where the study used another organism, and not in the table's order.

Genes (8): CD22, CD38, CD9, GCA, LYVE1, MRC1, SLC2A1, TREM2
Column: ijbsv21p0632.nxml-Table_1-Markers_of_senescent_macrophages

Paper: PMC11705649
